Paper: PMC8716846
Gene lists read by software from the paper's tables and supplementary files (Rummagene). Names were converted to human gene symbols, whatever the organism studied; row order is not kept.

Column: Table2.XLSX-Sheet1-Gene_names
Caption: Click here for additional data file
Genes (1408): IL23A PRKAB1 ARF4 ATF6 UCP2 TNNI1 CPB2 TXN2 NPPB MCU FN1 PDYN CNR1 NFE2L2 TEK LEPR SOCS3 CXCL10 CXCL9 KCNH1 F2R GAL CST3 HSF1 GSK3B TRIM63 C1QTNF1 ADCY10 TRIM28 XDH F8 HMOX1 IL1RAPL2 AKIP1 PEPD YBX1 MT-CO1 NFKBIA E2F1 PRKCB MEF2C LGALS2 APOA1 NOL3 IL33 TNFRSF12A ITGAM NOTCH1 BLOC1S6 GCLC FGF4 EGLN1 ABCB7 TERT IL10 F5 KEAP1 EPHX1 MFN2 VDAC1 MYMX ACTB CSK FHL2 ALDH9A1 MAPK3 UCP1 CCN2 NFKB1 NTN1 SST FCGR3A OTOF HEY2 GOT1 NPR1 FKBP4 CALM1 PTGS2 FCN2 FGF9 GRP NRP1 TGFBI ITCH FGF2 WT1 HSPA12B RIMS1 SIVA1 SLC40A1 NPY ALOX15 CCL2 APOB CYBB IL1R1 NGF BAK1 MAPKAPK3 GAST SERPINE1 CXCR4 ACTA1 MAP3K5 ANGPT2 IL2RA HEXIM1 HAMP ACTG1 FGF19 PLA2G10 GPNMB SGCB NCK1 COL3A1 SOAT1 TPI1 MOV10L1 MAP3K11 MAOA TAT BCL2L15 CRIPTO3 LRP8 CYP2C9 IRF1 HSPD1 MYDGF TSPAN18 VCP FLT1 DNAH8 VAV3 SELE UTS2 PTPRC EEF2 FGFR2 GSTA2 SGK1 CACNA1H CACNA1S VCAM1 C5 EIF4EBP1 BECN1 ANK3 PPP1R15A HTR2B ABCC9 IL9 CHRNA7 JAK1 MFN1 APOC3 ROCK1 BMP6 CAMK2D TGFB2 FOXO3 MYZAP ITGA2B IL13 OPRK1 MAPK11 POPDC1 NDUFA13 TREM1 HPRT1 SENP3 COL4A1 RYK ADORA1 CHRFAM7A PLAU SLC8A3 IL18BP HRG ADAMTS13 CFH GH1 TOMM40 PPP2CA CTSG CD36 ADAMTS20 AGFG1 A2M ADA LRP6 BRCA1 SCARB1 GLRX JMJD6 MYOCD SETMAR CYCS ADAM11 HAX1 CASP1 CAV1 GPR55 TRPC6 INS MICB GFAP PDGFD YRDC F13A1 ARG1 HLA-B AIFM1 OPA1 APLN IKBKG ATG7 OGG1 GATA4 TSC1 HSPA1L MB CIITA EDNRA MYL4 CPT1A HYAL4 NMT1 ABCC8 PSMA7 SERPINF1 F2RL1 NID1 TNFSF9 G6PC1 PNOC PTGIR THBS1 VIP SNCA IDH1 IL2RB ADRB1 TGFBR1 LMCD1 SELL DDT PRKAA1 PRKACA ATP2B4 TACR1 AKAP9 ENO1 ILK LCN2 TRPC5 HSPA4 MT-CO3 ACTN4 FABP12 CDKN2A SRF RBM28 LMOD2 TFRC FGF7 COX4I1 EZH2 PRKCG CLCN3 PRKN HMGCR LIFR ANXA2 HTR3A NOX5 JUN FGF23 RAMP1 MMP2 CACNA1C CSF2 CPT1B NOS1 THY1 B2M NEK8 SLC5A2 GPX1 ESR1 MT-CYB PPARGC1A CTSB CMKLR1 PDGFB CSF3 GADD45A CYSLTR2 SHH SDHA BTK COG4 ERBB2 APAF1 DIABLO RIPK3 CD80 PROS1 TYR ADAM9 ADIPOQ CD55 SNAP29 CRCP GPT HSPB2 LAMA2 MMP13 PRG4 LMNA NKX2-6 SEMA7A CXCR3 TNFRSF10B HBEGF EGLN3 ANKRD1 EIF4E IL6 RUNX1 P2RX4 GP1BA TGFB1 PRELP HSPA1B IL22 APRT CASQ2 KCNA5 IL1R2 ACHE CD163 CD59 BDNF YWHAB GNAI1 NKX2-5 IGF1 CD69 RUNX2 CXCL16 CD86 MAP3K14 HADHA MUC1 SIRT3 MYL3 STAT1 DNM2 PDIA2 HSPA5 MSRB1 RLF ATP5F1E CRK MYC SERPINA4 SYNGAP1 COMT ROCK2 PPIA PAMR1 BCL2 RAC1 SLC25A3 NAPG BNIP1 CHRM3 ITGB2 LHFPL6 LHFPL1 G6PD CTRL TMEM123 FNDC5 MGAM ADCYAP1 PTGS1 HABP2 SNAP23 ACE SLC22A3 GJC1 ARVCF ADM ATP5F1B BAG1 CHUK APIP NDUFB2 KCNJ5 MYH11 ALDH2 MMP1 C4A GC TBX2 BCL2L1 PAPPA CLPB GCA NQO1 MYMK SAA1 ATP1A2 EIF2S1 ART3 VCPIP1 DDIT3 GRIK1 PLD2 DICER1 RXRA GLRX3 CLU DCN ACVR1B MAP1B ADORA2B SLC6A2 PDE4A TNFSF10 CCND1 NAXE CASR GAD1 RHOD GIPR GCKR EGF SMAD7 MMP10 MRTFA SLC25A4 TNXB COL18A1 DUSP19 PRKAG2 GRIA1 OLR1 CDK5RAP3 MYH9 TGM2 HLA-G MSX2 THBS2 SMARCA4 SERPINC1 GOT2 ECE1 CYSLTR1 GUSB MYH10 GSTP1 BIRC5 CSF1 GLUD1 NTS TFPI FAIM2 FGB GSS ACADM PTGER2 NCAM1 HK2 CTSD MAPK1 POMZP3 MAP3K7 PIK3R1 AGER UCN MAPK10 LBP UBA52 BSG PPIC ADAM2 PPIF RIPK1 IL5 TP53 MEF2D VPS33B CRIPTO CLN3 HSPA1A PF4 RIPK2 STING1 BDKRB2 IL1B COL20A1 SERPINA3 SP1 GOSR2 CDON NECTIN2 ITGA7 CAPN2 IFNB1 C1S HMCN1 PCSK1 UTS2B CA1 AGRN MRTFB CABIN1 TJP1 ITPR1 IFIT3 STAT5A PLSCR3 PCSK9 CCL3 TNFRSF1B PSEN1 TNFSF4 PINK1 NOS2 TRPV4 TYK2 UMOD SAA4 TRPV2 ADRA1A CYP2J2 GAPDH AIF1 FABP2 TTN IRS1 ATP2A2 FAS TNFSF11 NR3C1 NLRP3 RNASE3 CRHR2 FREM3 CRYAB JUP IL1A PDE5A CCK SIN3B EPHA3 MLIP FXYD1 ABCG2 ATF3 CREB3 FABP1 TNFRSF10A S1PR1 LHFPL4 TRPM2 CTNNB1 EIF4A2 ATG5 EGFR PSMC3 GPX3 PROK2 DES IL33R PROKR1 TSC2 SLC1A3 FOXC1 FYN SLC8A1 KCNJ11 APOO EPHX2 PROCR CAPN1 AQP1 IL7 MASP1 VAMP8 TIGAR AHNAK SELPLG CXCR2 TLR2 PTCD2 NCF1 AKT1 FBLN2 BCHE PCNA HTR2A IRF9 IGFBP5 SMAD2 CEBPA ADORA3 TUBA1B SMPD1 MASP2 KL FSTL1 CKM S1PR3 GCG CHKA TBXAS1 TRIM72 COL6A5 LTC4S SPAM1 AGT PRF1 EGLN2 TF AOC3 BLZF1 CCL22 TIMP2 APOM PAFAH2 GNAI3 NPR2 TIE1 PRDX2 MYL1 PSMC6 CASP8 KCNQ1 AHSP CS SMURF2 H2AX VHL PDGFA GCLM TMSB4X LTF MAPK9 GSTM1 CCL26 RAB3A PTK2 CD34 CPOX NT5E SI TIMP1 MPO NAPA ITGAL BCAR1 KRIT1 NPPC IL18RAP CHAT NR1H3 HIF1A UFD1 LGALS3 CX3CL1 FPR1 GPBAR1 MRE11 NOS3 VTI1B LONP1 CD14 FGF1 SLC17A5 TGFBR2 CAST MAPK14 ACTC1 NES SERPINA1 KITLG BMP4 S100P RBP4 HNF1A BCKDHB SLC8A2 PNPLA8 VEGFA SLC9A3 CHGA SLC6A4 ADAMTS9 CCR5 PTPA MATN2 SIRT1 CD40 ERCC2 ATM C5AR1 CASP2 NDUFS4 TFEB IRAK4 IL1RN AGGF1 BIRC2 VCAN SETD2 LTB4R LAMC1 USP6 NINJ2 ABCA1 NOD2 CATSPER1 CELSR1 KCNMA1 AQP4 CTH SOX6 S100A6 MANF ROPN1B MYD88 DGKQ CBS NSF MBL2 DPP4 CDH5 TFF1 NOD1 GZMB SOD1 TAC1 SOX17 MICA EMILIN3 RABIF CFB SLC29A1 MLC1 HBG2 PPP1CA THRA PDE3A USP18 MIF EPRS1 LCLAT1 SLC5A1 PIK3CB PTGES MAP2K3 KLK1 BMP2 KDR NEO1 SLIT2 CYGB HDAC6 FRZB SHC1 SCN5A MSRA VAPA SCG2 REN LDHA RYR1 IL16 SLC6A3 TRPM7 OSM IL18R1 SELP EGR1 RACK1 HRH1 SERPINF2 TOLLIP GDNF COL14A1 STX11 RAB8A KCNJ8 EEA1 ADM2 F12 RARB TGFA CA9 LTA CLEC3B ACACA MCUB TKT AREG PANX1 MMP14 WWP2 CA3 FABP3 IGFBP7 SLC27A4 GGT1 HSP90AA1 LTB4R2 HRH2 MAP2K6 FOXP2 TERF2IP TFG TIMP3 THPO KNG1 AGTR1 SLC9A1 C3 SLC22A2 IL17A PROX1 XRCC1 BNIP3 CDKN1A MAPK7 PRKCI LPL ORAI1 PON1 GLO1 STK11 DIAPH1 CNR2 MTF1 NDUFV2 CD4 NR3C2 OGA APOL4 SPTAN1 TGM1 MAP2K4 APP GHRH MYLK2 DDIT4 CLCN2 BDKRB1 SMAD4 BLOC1S1 BLVRB MCAM F2 COL6A3 PIAS1 LIF ITGAV HADHB CHEK2 PRKCE IGF2 THBS4 ENTPD1 SLC5A6 LDLR SPP1 AIMP1 CKB SDC1 TAB1 NOX4 APOC1 PPIG FOXP1 HIF3A MIEF2 IFNG GLRX2 CASP7 PPP2CB IL3 CSRP3 USO1 STX4 TRPV1 ITGB1 RPS27A CXCL12 ERBB4 MMP8 ADAMTS3 PTK2B PLA2G7 CPT2 PROC ANGPTL4 SLC18A3 HSPB6 SDHB MLYCD FST WNT3A C3AR1 CD226 GHRL PECAM1 BCL2L11 CALCA NPPA P2RY11 ENG IRAK1 MAP2K1 MLKL GATA6 LY6E PTHLH CYP26C1 IMMT PLG APLNR CFLAR PIK3CA STX3 IZUMO1 IL7R CTSL FOS ITGA6 ANGPT1 ADK SIRT6 SRC CXCL1 GNA11 CCL5 ITLN1 CCR2 VSIG4 STAP1 STX2 DNM1L RPS6KB1 HSPA9 IRS2 CKMT2 S100B NLRX1 ITGA4 ICAM2 SLC4A4 TSPO ATR TRAP1 ZFPM2 CDK5R1 ITGA1 JMJD1C RBP3 CTF1 SMPD2 YWHAZ SLC1A2 GSR CANT1 CAV2 PRMT5 ATF4 HMGB1 CYP2C19 ADRB2 ADPRH ZC3H12A HP SLC2A3 REG3A POMC MTHFR ADAMTSL1 PKP2 S100A8 F7 RETN SULT1A3 VAMP3 ELAVL1 IL2 EPO MMP9 IL11 CHRM2 PPARD NPLOC4 INSR RGS19 PTGIS FCN3 KCNJ1 BMP10 SERPING1 ADCY1 VEGFB GAA ACE2 SESN2 F11R HSPA8 F10 CACNA1B MYL2 CHADL BGN MAP3K1 HSPB8 AMPD3 CD44 CALR S1PR2 SLC22A4 RELA TNFRSF11B LAMA1 LAMA4 HDAC4 PLA2G6 CRH FABP4 FBXO32 YAP1 TIMP4 CYP1B1 MAP3K12 FMR1 TGFBR3 TNNC1 STAT5B MERTK ADAMTS8 AHSG S100A9 CD274 TNNI3 SERPINA5 BID GPER1 TNFRSF1A UGT1A1 DDAH1 IRAG2 ATP2A1 IGHMBP2 C14orf180 FCGR3B TBX3 ALDOA RABEP1 CDKN3 TNNI3K PPARA TNFAIP6 LGALS1 HYOU1 IL4 CRP RHOA NFAT5 MST1 PLAT METTL14 VWF PIM1 EPOR ERN1 HSPB1 AKAP1 ENO3 KRT18 CD9 EDN1 PARP1 CAT PTGER3 TNFSF12 ANXA5 MAX ITGB3 SLC24A3 KCNN3 NR1H2 C1QA SLC16A1 SLC18A2 LAMB1 PIK3C2A ABCG1 LOX DOC2B SLC2A1 PROM1 SIRPA GCH1 HSPA14 PPARG HMGB2 FGFR1 DLD ACTA2 MYBPC3 DYRK1B MAP2K7 DEFA1 EPX MTOR LNP1 LAP3 LHFPL3 TLR4 NPY1R TBXA2R ADAM12 PRKAA2 ANK2 IL12A HS3ST6 CYP2B6 TNFAIP3 AMPD1 IL15 AK1 KCNK2 PSEN2 ADAMTS1 FOXC2 C1R BMP7 RCAN1 AMBP PTEN NR4A1 HMOX2 UGCG TCAP ABCB1 PDP1 SLPI PTGDS PRKCD FASN PTX3 ENO2 LUM TNNT2 IL6R JPH2 ALOX12 POSTN TNC DDAH2 TBX5 APOH NTRK1 LAMB2 PRKG1 SNAP25 SOD2 ICAM1 JAK2 MAS1 P2RY12 COL4A2 SOX18 GDF15 TINAGL1 PLAUR SPON1 LRG1 THBD IL18 GLUL SMARCAL1 IL38 SORD KCNH2 IGFBP4 PRKCA MAPKAPK2 XIRP1 HAND1 SLC9A2 FRAS1 CBL COL7A1 MYH6 IGFBP3 EDNRB SERPINI1 MSTN HSP90AB1 CP SH2B3 IL37 SOD3 CXCL8 P2RY1 NID2 CRISP1 CLDN5 HDAC1 LAIR1 VIPR1 PRDX5 ABL1 VAMP7 SMAD1 AKR1B1 ATF2 SP3 SPARC PNP CFP ABRAXAS2 HSP90B1 WDR26 CAV3 RALBP1 PLA2G2A VEGFC P4HB PSAP PARK7 NAMPT AASS PIK3CG GIP CAMTA2 TGIF1 FAU COL6A2 KLRK1 CASP3 LHFPL5 SIK1 TXNIP IDO1 CD46 VTN NRG1 CD58 EIF2AK3 F11 IRF5 CAMK2G AOC1 CD40LG STAT3 DUSP1 FGA ZFYVE9 HGF NAGLU MBP HAVCR1 CX3CR1 OPRD1 CALCRL BPI CDC42 RGS16 FCN1 OXA1L APEX1 TPH1 F3 GORASP1 MTUS2 FASLG ACSS2 ATG3 MAPT CYBA HTRA2 INA SUMO4 TRPA1 COX5A GSTT1 ADORA2A DUSP6 LHFPL2 CHI3L1 AGTR2 BEST1 ESM1 ALOX5 CR1 NPR3 IGF1R ZNF667 MYH7 ALB CA2 PSMA6 ANG ANXA1 ATP1A1 TRIB3 CLEC4A STX6 CREB1 ATP5F1A EPAS1 SIK2 NOG TPM1 FLNC TXN FOXO1 OPRM1 AOX1 PDPK1 AVP TLR7 FEM1A MME RAF1 NLRP1 OGDH C4B BAX ADAM17 PSMA2 KCNA2 THAP5 DPT BRCA2 CTLA4 LEP CXCR1 RYR2 NINJ1 MAOB CXCL2 MPL ADAM10 TRAF6 PARP2 HSPE1 VLDLR COL15A1 CYP2C8 CYP27B1 XIAP MEF2A CADPS COL6A1 FKBP1A FLNA RNF182 CTTN BAD IL6ST AGPAT1 LRP2 AQP8 NEFL OVOL2 ACP1 KIT MAPK8 NHERF2 TFPT HSPG2 EEF1A1 PTPN11 FPR2 GRK2 CCNB1 ELANE XBP1 TNF PTAFR COL1A1 ROR1 SH3GL1 FKBP1B DRD2 CASP9 PLA2G4A PDHA1 GJA1 PLN MDM2 CAMK2A DBI CXADR NEU1

Column: fphar-12-804030.nxml--Tagret
Caption: were implemented by molecular docking analysis. As can be seen from Figure 7 and **Table 1**  The docking scores of colchicine with key proteinsALBTNFACTBAKT1IL6TP53IL1BCASP3
Genes (8): CASP3 TP53 IL1B TNF ACTB AKT1 ALB IL6

Column: Table1.XLSX-Sheet1-Gene_names
Caption: Click here for additional data file
Genes (620): BCL2 TTR HAUS1 ESR2 IKBKB PTP4A1 MAPK8 IL1A GTF2F1 BST1 MAP3K3 MAPK14 CACNB2 CCT5 ALB FCGR2B PTPN1 PDPK1 NFKBIA CDA XIAP SLC6A4 KCNH2 CDKN1A SCN5A TCP1 DYNC1I1 ABCC4 MIF CTSG YARS1 MMP8 EIF3D RHOA SIRT2 ABCC3 UBE2B UBE2A HDAC1 SLC22A8 AKR1C3 TNPO1 MYT1 KRT10 SMC3 PFDN4 POMC TNFRSF10B RXRA CAT MATR3 SRXN1 TAB2 CASP9 PLAGL1 MYC TNK2 EIF4A2 BMP2 EHHADH RPS3A ZNF544 GSTA1 RPL18 NR1H4 BCHE PGR HSPA5 RB1 PPM1D AKR1B1 TUBB MARK4 EPRS1 MSH6 TUBA4A HDAC2 NPHP1 EIF3K MAP3K7 ZMYM2 IKBKG GCH1 NFKB1 PAH KCNJ11 SOD2 NEFL KRT18 F2 TUBA3D ASH2L TUBA3E CASP7 SDC1 B4GALT1 RPS9 GJA1 VIP TBCE CACNA1F MMP9 SMARCA4 BLM CACNA1I HSD11B1 PIM1 ZBED1 ZNF202 CACNA1C YWHAZ DNM1 PPARG RPL7 CTNNA1 PLA2G2A CDK5 TBCC HGS DTYMK CCND1 LYZ PRKN MPO CTSS MMP13 IKBKE ATXN1 PPP1R15A SLC22A6 MAPK9 PDE5A CTSB KPNB1 TFPI2 CASP3 REV1 TOP2A GADD45G SMARCB1 MED1 MAPT ATP1A1 FLNA FOS C3 TRIAP1 GBA1 TGFB1 PSTPIP1 YWHAB EEF1A1 CACNB1 LHX2 IL2 TOR1A XDH ADK APBB1 SMARCC1 DLG1 HMOX1 RELB THRA ZNF232 ENO1 ADRA1B TIPIN MAP3K14 RPL11 HSPA8 AKR1C2 TREM1 ISG20L2 CCDC51 PRKACA MYL6 CACNB4 GAS7 RAP2B CACNA1S TRIM22 MDM2 FARSB EPHB4 RNF113A PDE4D VDAC2 RPS24 CD4 RPS8 TRIM38 TUBB1 RBBP5 GLIS2 PLEC ISG20 ANG DHODH AR PRMT5 NR1I2 TRAF1 ZNF45 TBK1 CACNA1D C1QBP CXCL8 GTF2H4 S100A9 EIF3M KMT2C PGF ID3 CLPP NFKBIE FGF2 EEF1G TUBA8 PPP5C TUBA1C NCALD PLA2G10 PANX1 CDC25A SMARCD1 TAOK2 TNFSF9 IMPDH2 GADD45A MME KLF6 TUBB4A ANXA1 SLC22A11 DDIT4 NFKB2 MMP12 AHR GPAA1 CBR1 CACNA1G PHLDA3 PSMC3IP SPTAN1 KMT2D DPP4 TBC1D4 CASP8 NDUFS4 GTF2E1 RACK1 TUBG1 INHA FHIT RPS18 UBR5 SMARCE1 HTR2A HDAC3 CCT7 GRPEL1 CP PDE4B PCK1 VDAC1 AHCY MAP3K1 MAP6 MAP1A AK1 MBP SPON1 RPS19 THBD RPS12 RPS10 RAD51C BIRC7 DISC1 GTF2B NR3C1 YBX1 SRC CES1 ABCC2 PPARA NR3C2 THBS1 TYMS TGM2 SSRP1 CCT8 STAU1 PIDD1 TRADD NR1H2 NFKBIB RAN CPT2 SCT SAC3D1 POLH CHEK1 RPS7 DYNLL1 LCK HNRNPA2B1 RNF19B TUBA1A MYL12A RFC1 COA7 ABO CLN8 ABCA13 MMP3 PPP1CA C8G CA2 XPC TUBA3C REL ATOX1 ORAI3 CFD RPS4X PGAM1 PRKAB1 TJP1 GSTP1 ABCC1 TIMP1 TUBB2B SELE MET DUSP6 FABP3 STXBP1 SERPINA6 PLXNB2 DDX5 OTC EIF3E BTG3 TRIM32 BAX ZBTB24 TIGAR ODC1 HTT APLN DRD2 IL6 FKBP1A RNASE3 UTP3 SERPINE1 TTPA RPLP1 AMBP NFATC4 TNF FABP4 SDS CCT6A STAT1 TPD52L1 UNG NSF VIM RALBP1 ATP5F1A ZNF337 KRT8 PRMT1 CHAF1A MAP4 MGMT SMARCC2 RPL7A AMD1 RAB8B HNRNPU CRH EDNRB GSK3B DUSP14 ABCB11 GRM1 LRPPRC S100A8 SDC3 NBN CYP1A1 FDXR MAP3K5 RBM34 HDAC6 CELF2 RIPK3 TUBB6 GTF2A1 ME2 ENC1 CACNB3 JUN CCNE2 BTG1 SULT2A1 EEF1B2 SESN1 NPM1 CXCL1 ARC TTK FAS RPS13 GNAI2 MMP1 MX1 FBL GTF2E2 TAT CCT4 PLAUR NOS2 VDAC3 TAF1 TUBB4B CHUK YWHAG CCT3 GPX1 DDIT3 PUS3 SGK1 ASCL2 CRYAB SFPQ ANXA5 AURKA MAOB TRAF6 PIGT PAWR CDH1 ELANE DCK PELO ACTB PLAT AURKB DRD3 NUCLEOLIN PDE3B ESM1 TNFRSF1B NCOA2 PIGS JAK2 SHBG SYT9 ANXA6 GSR MAP2 CCNA2 DPEP1 NCOA6 TAB1 DDB1 RAD18 HSP90AA1 PNP LRP2 IFNG ACTA2 DDX3X BRCA1 KDR PLEKHF1 MTHFD1 VCAM1 CSF2 TOP3A ACTN4 RIPK1 MAP3K10 ADRA1A CD59 HDAC8 FZD1 SORD IL1B PALB2 MRM2 E2F1 AKT1 EIF3B CAPN1 ZNF200 BDNF CYP19A1 SLC1A5 PADI4 TNNI3 TUBA1B F3 NTS GADD45B FNBP1 DHFR NPTX1 AVP MRGBP PFKL TGFBR1 TRAF2 TUBB8 CYP2C9 ACTA1 TTBK1 DHRS2 VAV1 MAP3K8 KIF20A UCHL1 ICAM1 EPHX2 TOP2B ABCB1 GDF15 CD44 PHB1 FOXJ2 TRIM26 RPLP0 TUBB3 TPH1 CCNB1 TBCD CACNA1A MCM10 DRD1 CHAF1B ACE CACNA1B EIF3C BMPR2 BCL2L1 NQO2 SULT2B1 HNRNPA1 HNRNPH1 SNW1 PLK1 APP ZFP36L1 NOS3 LCN2 DPYSL2 FNTA IMPDH1 CCL2 PLAU MTAP RPL22 THRB PIGK HSD17B1 MED21 TMEM185B CDK2 LRRC47 CDKN3 NQO1 TUBB2A CDC6 ESR1 HNRNPD ARSA UMPS ADAM17 RPSA CYP3A4 EGFR TP53 HSPD1 NOS1 AIF1 CD14 HSP90AB1 CTSK SLBP CCT2 TNFRSF1A ANXA2 ALDOA F10 EIF3I CRIPT KRT1 CTNNB1 PYGL BTG2 ACP3 RASSF1 ZAP70 RIPK2 ESRRG RGS16 AKR1C1 PPIA ARL8B RELA ACTL6A GFAP DCTN1 PTK2B SDHAF1
